Paper: PMC13810656
Source: Rummagene, which extracts columns of genes from supplementary tables. Genes are given as human symbols even where the study used another organism, and not in the table's order.

Column: EJI-56-e70329-s001.pdf-1-Gene
Genes (21): SERPINB5, TPM4, COXFA4L2, LTBR, GPI, MYC, DDIT4, ACTB, ETS2, TAPBPL, JUNB, IRF4, KLF4, FOXC1, IRAK2, ATF3, FLNB, SLC2A1, HMGA1, KRT17, MIF

Column: EJI-56-e70329-s001.pdf-2-Gene
Genes (6): JUNB, SLC2A1, KLF4, IRF4, DDIT4, MIF
